Paper: PMC7427087
Source: Rummagene, which extracts columns of genes from supplementary tables. Genes are given as human symbols even where the study used another organism, and not in the table's order.

Column: 13293_2020_316_MOESM18_ESM.xlsx-Sheet1-Unnamed_2
Caption: Additional file 18: Table S11. Detailed information for the primary and secondary antibodies
Genes (20): NDUFA13, AFP, GGCX, PKM, CA3, ALB, CASP3, FABP1, EPHX2, ALDH1A1, VIM, GPX1, CYP8B1, FABP4, FBP1, ARHGDIA, CYP27A1, BAX, DCN, GAPDH
